Gene lists read by software from the paper's tables and supplementary files (Rummagene). Names were converted to human gene symbols, whatever the organism studied; row order is not kept.

Genes (19): FAU, HTR1E, PSMD1, RPS13, RPS15, RPS16, RPS17, RPS18, RPS19, RPS20, RPS21, RPS23, RPS24, RPS25, RPS26, RPS27, RPS28, RPS29, RPS5
Column: 41396_2022_1329_MOESM1_ESM.docx-2-Number
Caption: The percentage of both metabolic and antibiotic resistance genes varied by Inc group (Fig. **S2A**)  Supplementary Material

Paper: PMC9750983
